Gene lists read by software from the paper's tables and supplementary files (Rummagene). Names were converted to human gene symbols, whatever the organism studied; row order is not kept.

Genes (208): MMP9, KASH5, CISD2, JDP2, PITPNM2, BCL9L, ATG4D, C3, PPP1R11, SLC9B2, DTX3, AVIL, POLR1H, ZMIZ1, LSM4, CXCR5, DEXI, BRD10, OGFOD2, SP110, SPEF2, IL12A, MIOX, KIF5A, FBH1, PDE7B, STAT3, METTL1, S1PR2, CDK4, VPS37B, BATF, UBLCP1, SBF1, KIF21B, SCNN1A, S1PR5, DKKL1, CLTC, LIME1, EIF2B1, ARHGAP9, MMEL1, IRF8, JUND, HLA-DQA1, HLA-G, TAP1, TMED2, GABBR1, CNRIP1, RBM17, CD58, MBD6, CAVIN1, MOG, SCO2, NFKB1, ICAM1, RSPH3, VCAM1, BACH2, PIH1D1, STAT5A, ICAM4, CDC37, IL22RA2, PANK4, HLA-DQB1, KMT5A, RAD51B, AHI1, RPS25, HLA-DRB5, TMEM87B, DDX55, SLC12A5, ICAM3, HLA-F, HLA-DQA2, CDKN2D, TNFRSF14, VPS11, SHANK3, TNFRSF1A, CHKB, RAB3A, DCTN2, TPD52L2, CBLB, TNFSF14, IDE, PIK3R2, PSMB8, NCAPH2, RILPL2, GLI1, CD86, IL2RA, KEAP1, GPR108, DIPK1A, IL20RA, IL12RB1, CACNA1S, CTDSP2, RPS6KB1, CAPSL, TAGAP, TRIM10, TOP3B, ARSA, PKIA, CPT1B, UPK2, PPM1F, ATP23, AGAP2, DENR, APLF, SNRNP35, MTRFR, HLA-DRB1, NCOA5, IL15RA, RILPL1, PTRH2, CYP24A1, DDIT3, CENPE, MAPK1, CD70, PPIL2, INHBC, HLA-DOB, HLA-DRA, SP140, KRI1, DNAJC5, CDK2AP1, HYOU1, PLA1A, PLEK, TRAPPC4, CD80, HLA-A, ZGPAT, SLC17A7, CD5, SBNO1, R3HDM2, TYK2, ALDH16A1, ZFP36L1, RANBP6, CIITA, CD6, CD226, SLC30A7, PTPRK, MYC, HES5, GFI1, PPP6R2, DOK6, SSTR5, ARHGAP31, FDX2, OS9, ACTN1, ANAPC1, CD40, TMEM39A, INAVA, LTBR, MERTK, RGS1, TSFM, MRPL4, HHEX, PFDN4, PDE4A, MAPK8IP2, ATP6V0A1, TRIM31, HIP1R, EVI5, SOCS1, SOX8, TAP2, IL7R, YPEL2, MALT1, UBD, FLT3LG, PPIF, UBE2D3, RAVER1, KIF11, TEAD2, ARL6IP4, IL12B, ICAM5, PIP4K2C, RNFT1, IQCN, MAST3, INHBE
Column: pone.0046730.s001.xlsx-List_of_genes_significant-GENE
Caption: 104 direct interactions (expected direct interactions = 61, p<0.0002) (Table 1, Figure 1 and **Table S1**)  Direct connections and list of genes from DAPPLE analysis of significant SNPs. (XLSX)  Click here for additional data file

Genes (37): CUX2, CBLB, ARAP3, IL20RA, MALT1, SYK, IL7R, RPS25, HECTD4, SP110, RBM45, CSF2RB, SP140, SLC30A7, TMEM87B, IL22RA2, YPEL2, CHST12, STAT3, IQCB1, FCRL3, CDH2, EIF4EBP2, IL12B, TYK2, SOCS1, MAP3K14, NDFIP1, IL12A, TRAFD1, MTRFR, UBASH3B, MAPK1, IL2RA, BCL9L, CARD11, IL6
Column: pone.0046730.s003.xlsx-Z-score_gene_expression_values-Wdr23_DCAF11
Caption: kinase cascade (p = 5.46×10−4) and regulation of cytokine production (p = 0.001459) (see **Table S3**)  Results of DAVID gene ontology. (XLSX)  Click here for additional data file

Genes (421): BACH2, HIP1R, ZBTB22, GFRA1, TYK2, MLN, MYB, RNF10, MBD6, CUTA, OGFOD2, ITGB4, EFNA5, KASH5, MGST1, EIF2B1, STIP1, UBD, CPNE6, ZFP36L1, UQCC2, YPEL2, RREB1, GCC1, VEGFB, PDE11A, MCM6, GPR108, HHAT, KCNG2, UBASH3B, LSM4, RPS25, TRPT1, SLC15A2, WWOX, ARSA, PLCL2, CENPE, TIMP3, THSD7B, HLA-DRB1, IL7R, FDX2, CIITA, NDFIP1, SIN3B, SNX8, DENR, CDKN2D, NPEPPS, KLF12, CHKB, NAA25, RGS14, TLR1, FCRL3, DNAJC5, VCAM1, CXCR5, RSPH3, COX6A1, RAD51B, PPP6R2, ARHGAP27, CYP24A1, PPIL2, PVR, DAXX, GPSM3, HHEX, IL15RA, TRAFD1, TOP3B, DPH5, JDP2, CHERP, TAP1, SLC66A2, FGFR4, PLA1A, PRSS12, CDH2, ALDH16A1, IL2RA, CD58, PIP4K2C, CISD2, METTL14, GFI1, PBX2, NSD1, CD5, SYNGAP1, SLC17A7, GOLGB1, ADH5, IL22RA2, PLCB3, CDC27, CUX2, HTR2A, SOX8, ICAM1, RILPL2, NCOA5, EPS15L1, DBN1, TNKS, SBNO1, WBP2, FLRT1, TMEM39A, TBX21, TOMM7, NPFFR1, CDK3, LIME1, SP110, ACTN1, S1PR5, MAPKAPK5, SORBS2, ATP6V0A1, PFDN4, TOR1AIP2, TXNL4A, JUND, SEC24D, PLEK, DIRAS2, BBC3, MRPL38, AHI1, ZMIZ1, NRL, PIK3R2, PTPRK, ANGPT2, ARHGAP9, ERP29, PPIF, AP1S3, WNT9B, CD70, TSFM, MAF, NFKB1, HLA-DRB5, KCNMA1, ACOX1, FGF21, MAPK1, IQCB1, RANBP6, AASDH, IL6, HLA-DQB1, CAPSL, RBM17, SP140, ELMO1, HYOU1, INAVA, DCTN2, EIF4EBP2, F12, RGS1, MXD3, AGAP2, KLF3, LTBP1, TRMT112, TCF7, BAD, SLC34A1, AVIL, R3HDM1, ARAP3, RNF14, NLRC4, SSR1, C3, TAP2, CPT1B, TRIM31, TOR1AIP1, GLI1, CD6, LRRC4, PITPNM2, MERTK, SOCS1, CHST12, PDE4A, PFN3, MMP9, RASIP1, SBF1, SAP30BP, SND1, SIRAL1, ICAM3, TRAPPC4, ITPR3, BCL9L, RGL2, RBM45, TPD52L2, PHF1, CLTC, PHACTR1, CHL1, SRSF9, KPNB1, H3-3B, CEP350, CAVIN1, CACNA1S, INHBC, NSF, NCAPH2, IDE, COQ5, PRDX5, PDE7B, SYK, YIPF4, ZGPAT, DOK6, PPP1R11, CA2, IL12A, STAT3, MYL4, MRPL4, ANAPC1, CCDC88B, ATXN2, EAF2, MTRFR, TNFSF14, SH2B3, ANKRD6, HLA-DQA1, MMEL1, NOTCH4, CNRIP1, GABBR1, SPEF2, PPP2CA, NCF4, ICAM5, CD226, TTC27, DYNLL1, STAT5A, CSF2RB, ARHGEF3, DDX55, MAPK8IP2, BCL10, EVI5, ATP23, TNFRSF1A, ICAM4, SLC12A5, IQCN, TLR10, KANK1, VWA8, IRF8, C2orf69, RRAGD, ESRRA, HLA-G, MALT1, PFDN6, PKIA, WT1, TRIM10, EVPL, SLC26A11, TMEM87B, BATF, ARF5, SSTR5, DIPK1A, HLA-DRA, IL12RB1, SYN3, BRD10, SLC9B2, CTDSP2, HECTD4, MOG, VPS37B, PTPN11, LMAN2, HLA-DQA2, DKKL1, TBC1D5, DHRS4, PCK2, PPP1R14B, GNPDA1, HES5, TET2, POLR1H, INHBE, WNT3, TBKBP1, FLT3LG, DDIT3, PPA2, KEAP1, R3HDM2, SLC30A6, ARHGAP35, PSMB8, ZNF346, EIF3B, RAVER1, SCO2, DIAPH1, ITGB3, TAF7, TAGAP, TRIAP1, AGAP1, ARHGAP31, HLA-DOB, PIH1D1, KIF11, POP5, UBXN4, SCNN1A, RPL6, MAST3, GRK6, IL12B, HCLS1, UPK2, FERMT3, BRAP, FUT1, PRM1, UNK, FBF1, CD40, LCT, CD80, DEXI, PTRH2, CARD11, MYNN, RNFT1, CBLB, CDK2AP1, MIOX, BAK1, SAE1, CD86, FBH1, CD5L, PHETA1, MRPL44, FMNL1, S1PR2, HDAC3, IP6K3, METAP1, KLF2, PPM1F, PANK4, RPS6KB1, RPS6KA4, TEAD2, OS9, CDK4, APLF, DCAF11, KMT5A, BIRC6, VPS11, HLA-F, CABP1, SERPINE2, MAML3, LTBR, UBE2D3, ZBTB9, SLC30A7, KRI1, UNC13D, HLA-A, RILPL1, TMED2, ALDH2, SNRNP35, KIF5A, UBLCP1, DTX3, DARS1, MYC, GRXCR1, SHANK3, IL20RA, SKP1, MAP3K14, FKBP2, E2F3, METTL1, LAMC3, KIF21B, ARL6IP4, HBS1L, TNFRSF14, CDC37, ATG4D, RAB3A
Column: pone.0046730.s002.xlsx-list_of_genes_sign_sugg-GENE
Caption: to 281 respectively (expected direct interactions = 242, p<0.007) (Table 1, Figure 2 and **Table S2**)  Direct connections and list of genes from DAPPLE analysis of significant plus suggestive SNPs. (XLSX)  Click here for additional data file

Paper: PMC3475710
